Paper: PMC10951397
Source: Rummagene, which extracts columns of genes from supplementary tables. Genes are given as human symbols even where the study used another organism, and not in the table's order.

Column: DataSheet_1.pdf-0-Gene
Genes (5): HK2 VEGFA CA9 SLC2A1 LGALS3
